Gene lists read by software from the paper's tables and supplementary files (Rummagene). Names were converted to human gene symbols, whatever the organism studied; row order is not kept.

Genes (224): ACE, ADAMTS9, ADCY9, ADRA1D, ADRB1, AMOT, ANGPT1, APAF1, APLP2, ARB2A, ARHGEF10, ARHGEF4, ARRDC2, BHLHE40, BMP3, BMPER, BNC2, CACNA1C, CACNA1G, CAMK2A, CAP2, CAST, CBLB, CCDC80, CCNY, CD2AP, CD8A, CDC42EP3, CDH5, CDON, CEBPA, CEMIP2, CLIC2, CLIC4, CLN8, CNPY1, COL4A1, COL4A2, COLEC11, COLEC12, CPPED1, CREB3L2, CRIM1, CRLF3, CXADR, CXCL14, CYFIP1, CYP1B1, CYP26B1, DACT2, DGKH, DIPK1C, DISC1, DISP1, DUSP5, DVL2, ECSCR, EDN2, EGFL7, EGLN2, EMP2, ENTPD1, EPB41L5, EPHA7, EPPK1, ERGIC2, F8, FAH, FAM114A1, FERMT2, FES, FGFR2, FGFR3, FLNA, FMNL3, FOSL2, FZD2, GAB1, GATA5, GATA6, GCH1, GDF7, GFRA3, GLI3, GMDS, GPC4, GYPC, HAND2, HAS2, HCK, HEY2, HMCN1, HMCN2, HSPB8, HSPG2, IKBKE, INHBB, ITGA4, ITGA5, ITGA8, ITPRID2, JUN, KCNJ13, KDR, KIAA1755, KIF1C, KLF3, KRT15, KRT18, KRT8, LAMB2, LASP1, LIMS1, LITAF, LLGL1, LMNA, LOXL1, LPAR1, LPP, LRRC15, LTBP3, LUM, LYSMD4, MAP3K5, MAPK1, MAPKAPK3, MARVELD1, MED30, MEGF10, MINK1, MYH10, MYH6, MYLK3, MYRF, NEK7, NET1, NEURL1B, NFATC1, NHERF1, NPB, NPPA, NR4A1, OCA2, PABPC4, PARD6A, PAWR, PDE10A, PDGFRA, PGR, PIK3C2A, PIK3R2, PLEKHG2, PLEKHH2, PLOD2, POFUT3, PPP1R13L, PPP2R3A, PPP2R3B, PPP2R5A, PTBP3, PTPRB, RAB20, RAD51B, RAPGEF3, RASL11A, RAVER2, RBMS3, REM1, RGS16, RGS8, RHBDD3, RHOJ, RNASET2, ROR1, RRAS, S1PR2, SDC2, SEMA3E, SFRP5, SGCD, SGCG, SGK1, SHISA3, SLC15A4, SLC2A6, SLC31A2, SLC38A10, SLC41A1, SLIT3, SMARCA2, SMPDL3A, SMURF2, SNX7, SRC, STARD8, TAMALIN, TBC1D16, TBX1, TBX18, TBX20, TCEA2, TCF21, TDRD1, TFEB, TGFBR2, TGFBR3, TLL1, TLN1, TLR3, TMBIM1, TNFRSF19, TNFRSF1A, TRDN, TRPV4, TSPAN12, TSPAN14, VAMP3, YPEL1, ZBTB38, ZCCHC14, ZCCHC24, ZFP36L2, ZFPM1, ZYX
Column: 41597_2025_5895_MOESM3_ESM.xlsx-C-ID

Genes (29): AHNAK, ANGPTL7, B3GNT7, BLOC1S6, BMP10, CAV1, CFD, CFH, CHD3, DUSP16, GFM2, GSTP1, HSPB7, IL10RA, ILK, MYL7, NOD2, PIK3R4, POPDC2, RGS2, SCARB1, SERPINE1, SLC35A5, SOX10, TAT, TIE1, TINAGL1, XIRP1, ZBTB37
Column: 41597_2025_5895_MOESM3_ESM.xlsx-D-ID

Genes (1411): AADACL4, ABAT, ABCA5, ABCB4, ABCB7, ABCC4, ABCC5, ABCD4, ABCE1, ABHD17C, ABL2, ABLIM3, ABO, ACAD9, ACAP2, ACHE, ACOT7, ACOX3, ACSBG2, ACSS3, ACVRL1, ACYP1, ADA, ADAM15, ADAM28, ADAMTS13, ADAMTS6, ADAT1, ADAT2, ADCK1, ADCY5, ADIPOR2, ADORA2B, ADRA2A, AEBP2, AGA, AGMO, AGO4, AGPAT3, AGPS, AGRN, AGTR2, AHCYL2, AIF1L, AIMP2, AJUBA, AK1, AKT2, AKTIP, ALDH18A1, ALDH6A1, ALDH8A1, ALG10, ALG14, ALKBH2, ALKBH3, ALOX12, AMN, AMPD1, ANAPC4, ANGEL2, ANKDD1A, ANKFY1, ANKHD1, ANKRD22, ANKRD9, ANKS4B, ANO1, ANO2, AOC1, AP1B1, AP1G1, AP2S1, AP4S1, APMAP, APOC2, APRT, AQP11, ARHGAP10, ARHGAP5, ARHGEF11, ARHGEF19, ARHGEF2, ARHGEF6, ARIH1, ARIH2, ARL13B, ARL16, ARL2, ARL5A, ARL5C, ARMC1, ARPC2, ARRB1, ARSA, ARSH, AS3MT, ASAP3, ASB3, ASH1L, ASIC2, ASPA, ASRGL1, ATAD2B, ATG4B, ATM, ATMIN, ATP11A, ATP11B, ATP13A2, ATP2A3, ATP2B4, ATP5F1D, ATP7A, ATP8A1, ATP9B, ATRN, AUH, AXIN1, AXIN2, B3GALNT2, B4GALT6, B4GALT7, B9D1, BABAM2, BANP, BBOX1, BBS4, BCAR3, BCAS3, BCL2L10, BCL9L, BCOR, BCR, BDKRB1, BET1, BIRC6, BIRC7, BLK, BLM, BLOC1S4, BMP8A, BOP1, BRIP1, BROX, BSDC1, BSG, BTAF1, C1D, C1QB, C1QTNF1, CA2, CA8, CACNA1I, CADPS2, CANX, CAPN7, CARHSP1, CASZ1, CAV2, CBLN4, CBX2, CCAR1, CCBE1, CCDC124, CCDC43, CCDC59, CCDC9, CCDC93, CCNB2, CCNB3, CCNE1, CCNF, CCNT1, CD22, CD40LG, CDC27, CDC42BPB, CDC5L, CDC6, CDC73, CDH1, CDH11, CDH13, CDH15, CDH2, CDH6, CDK10, CDK19, CDK2AP2, CDK5RAP3, CDK6, CDK9, CDV3, CELF2, CELF4, CENPI, CEP170B, CEP44, CEP57L1, CEP63, CEP76, CERKL, CGA, CHD2, CHD7, CHD9, CHFR, CHM, CHST11, CHST8, CHSY1, CILP, CITED2, CLDN19, CLIC1, CLRN1, CLU, CLYBL, CMPK2, CMSS1, CNDP2, CNIH3, CNIH4, CNKSR1, CNOT1, CNTFR, CNTN4, COG2, COL18A1, COL1A2, COL4A6, COL5A1, COL6A3, COLGALT1, COMMD7, COMTD1, COP1, COPB1, COQ10B, COQ6, CORO2A, COX10, COX7C, CPB1, CPED1, CPM, CPN1, CPVL, CREB3L1, CRHR1, CRPPA, CS, CSNK1A1, CTDP1, CTDSP2, CTNNB1, CTU2, CUEDC2, CWC27, CYB561, CYB5A, CYB5R2, CYP17A1, CYP2R1, DACT1, DAD1, DAG1, DAPK1, DAZL, DBF4, DCAF13, DCAKD, DCLRE1B, DCP2, DCTD, DCUN1D1, DDC, DDX11, DDX20, DDX28, DDX31, DDX5, DENND5B, DEPTOR, DERL3, DET1, DHCR7, DHPS, DHRS9, DHX57, DHX9, DIAPH2, DIAPH3, DIDO1, DLG1, DLG3, DMRT1, DMXL2, DNAAF1, DNAAF3, DNAH11, DNAH7, DNAJA2, DNAJC15, DNAJC17, DNAJC21, DNAJC24, DNALI1, DOCK11, DOHH, DOT1L, DPF2, DPF3, DPH6, DPM2, DPYS, DRAP1, DRP2, DUSP11, DUSP12, DUSP14, DUSP4, DUSP6, DYSF, DZIP1L, E2F8, EBNA1BP2, ECHDC2, ECT2, EDARADD, EDF1, EDN1, EEA1, EEF1AKMT2, EEFSEC, EEPD1, EFHB, EFHD1, EFNB1, EFTUD2, EGLN3, EHF, EIF2AK3, EIF2B3, EIF3G, EIF3I, EIF4EBP3, EIF4H, ELL, ELMOD3, ELOVL2, ELP2, ELP3, ELP4, ELP5, EMC7, EMP1, ENAH, ENOSF1, ENY2, EPHA8, EPM2A, EPYC, ERCC4, ERCC6, ERF, ERGIC1, ESM1, ESRP2, ETAA1, ETNK2, ETNPPL, EVA1A, EVA1C, EXOC3L4, EXOC4, EXOC6, EXOC6B, EXT2, EYA1, EYA4, FAF1, FAM107B, FAM110B, FAM131C, FAM133B, FAM135A, FAM13B, FAM204A, FAM43B, FAM91A1, FANCC, FANCL, FARP2, FARS2, FBP2, FBXL15, FBXO16, FBXO8, FBXW8, FCHO2, FDPS, FGF14, FGF17, FGF5, FHIT, FKBP4, FLAD1, FLRT3, FLT1, FLT4, FMR1, FOXD2, FOXF1, FOXI1, FOXK1, FOXL2, FOXN3, FOXO3B, FOXP4, FPGS, FREM3, FSHR, FUOM, FXN, FXYD6, FZD1, G6PC3, G6PD, GABRA3, GABRB2, GABRP, GAK, GALNS, GALNT11, GALNT2, GALNT7, GALT, GBA2, GBP4, GBX2, GCLC, GCM2, GDAP2, GDF5, GGPS1, GHRH, GINS1, GINS2, GLRA1, GLRX5, GM2A, GMNN, GMPR2, GNA14, GNAQ, GNB1L, GNG7, GNMT, GNPAT, GOLGA4, GOSR2, GOT1, GPAT2, GPATCH8, GPD1L, GPR107, GPR146, GPR153, GPR18, GPR65, GPRC6A, GPSM2, GREB1, GRHL3, GRIFIN, GRIK4, GRM3, GRPEL1, GSG1L, GSK3B, GSS, GTF2A1, GTF2A2, GTF2E2, GTF3C3, GTPBP4, GXYLT2, GYS2, HABP2, HACL1, HADH, HAO2, HAPLN2, HCRT, HCRTR2, HDAC1, HDAC11, HDAC4, HDAC8, HDDC2, HEATR3, HECTD2, HELZ, HEPACAM, HERC2, HEXB, HGS, HIC1, HIF1AN, HINT2, HIRA, HMGCS1, HNF4A, HNF4G, HNRNPC, HOMER3, HS3ST2, HS3ST4, HS6ST2, HSD17B7, HSD3B7, HSF2, HSPA13, HSPA5, HSPB9, HTR1B, HTR2B, HTR3A, HYI, HYPK, IDE, IDS, IER5L, IFIH1, IFT20, IFT57, IGF1, IGF2BP1, IGF2R, IKZF1, IL10, IL15, IL1RAPL2, IL34, IL4, IMPA1, IMPDH2, INTS2, INTS3, INTS6L, IPO8, IPPK, IRAG2, IRF2BPL, IRS1, ISM1, ITGA2B, ITGB1BP1, ITGB2, ITGB5, ITGB6, ITPKA, ITPKB, JAK1, JKAMP, JMJD6, JMY, KANSL1L, KANSL2, KATNB1, KBTBD8, KCMF1, KCND2, KCND3, KCNJ11, KCNJ14, KCNK18, KCNK9, KCTD7, KDM5C, KDM8, KHDRBS2, KIF2C, KIFC3, KISS1, KLF13, KLF15, KLHL21, KLHL6, KNSTRN, KPNA3, KPTN, KREMEN1, KTN1, LAMA2, LAMP2, LARS2, LBX2, LCAT, LCORL, LCT, LEF1, LETM1, LGMN, LHFPL6, LIG4, LIMK2, LIN28A, LIPF, LMAN1, LMBRD1, LMO2, LNX1, LPCAT1, LPCAT2, LPCAT3, LPGAT1, LPIN1, LRATD1, LRIT2, LRP2BP, LRP5, LRRC3B, LRRC40, LRRTM1, LTA4H, LTK, LUC7L3, LUZP2, LY75, LYPD6, MACROD2, MAFA, MAML3, MAN1A1, MAN2A1, MAN2B1, MAP1LC3A, MAP2K6, MAP3K1, MAP3K3, MAP7D3, MAPK6, MAST4, MAT1A, MAT2B, MBLAC2, MCEE, MCFD2, MCM6, MCM9, MDM4, MECOM, MECP2, MED10, MED12, MED14, MED24, MED27, MED8, MEGF11, MELK, MEOX1, MEP1B, MEPCE, MESD, MEST, METRN, METRNL, METTL5, MFN2, MFNG, MGAT4B, MGAT4C, MGAT5, MICAL1, MIDN, MINDY3, MKLN1, MKRN1, MKS1, MLLT3, MMADHC, MMGT1, MNAT1, MND1, MOB3C, MORF4L1, MOXD1, MPND, MPPED2, MPZL3, MRM1, MRPL1, MRPL12, MRPL13, MRPL23, MRPL35, MRPL37, MRPS14, MRPS18A, MRPS35, MSH2, MSRB3, MTHFD1L, MTHFSD, MTIF2, MTM1, MTMR9, MTOR, MTRR, MTX3, MUSK, MXI1, MYBBP1A, MYCBP2, MYO10, MYO1B, MZT2B, NAPG, NAV3, NCAM2, NCAPD3, NCOA2, NCOA3, NCOR1, NCOR2, NDE1, NDST3, NDUFA5, NDUFA7, NDUFB5, NDUFS5, NEB, NECTIN4, NEDD4L, NEO1, NFIA, NFIL3, NFKB2, NGDN, NINJ2, NIPA2, NIPSNAP1, NISCH, NIT2, NKD1, NKIRAS2, NLE1, NMBR, NME4, NOBOX, NOL8, NOP16, NOP53, NOS1, NOSIP, NOXA1, NPHP3, NPHP4, NPHS1, NPR3, NPY1R, NR1H3, NR1I2, NR2C2AP, NR3C2, NSFL1C, NSMCE4A, NSUN2, NSUN3, NT5E, NTF3, NTM, NTMT1, NTPCR, NTS, NTSR1, NUBP1, NUDT1, NUFIP2, NUP107, NUP35, NUP50, NUP88, NUS1, NXN, OCSTAMP, ODAD3, OGFRL1, OGN, OLIG3, OPA1, OPHN1, OPN3, OPN5, ORC6, OSBPL10, OSBPL9, OSER1, OSR1, OSTF1, OTOGL, OXNAD1, P4HB, PABPC1L, PABPN1, PABPN1L, PAIP1, PAM, PANX3, PARD3, PARVG, PASK, PAX5, PBX4, PCCA, PCM1, PCNX3, PDCD6, PDE11A, PDE1A, PDE3A, PDE4D, PDE8B, PDGFRL, PDIK1L, PDLIM2, PDLIM4, PDSS1, PDSS2, PDZD4, PECR, PELI2, PEMT, PER3, PEX11A, PEX13, PEX16, PFDN4, PFN2, PGAM5, PGK1, PGLYRP2, PGPEP1L, PHC1, PHF14, PHF3, PHIP, PHKB, PHLDA1, PHLPP2, PHOSPHO2, PHYH, PI4K2B, PID1, PIEZO1, PIF1, PIGC, PIGH, PIGK, PIH1D1, PIK3CG, PIK3IP1, PIKFYVE, PIM3, PINK1, PIPOX, PITPNB, PITPNM3, PITRM1, PITX2, PIWIL2, PKIG, PKNOX2, PLCL1, PLCXD3, PLEKHA8, PLEKHG7, PLEKHH1, PLXDC1, PLXNC1, PNCK, PNN, POGLUT2, POLI, POMGNT1, PON1, POP4, POP5, POPDC3, POT1, POU6F1, PPA2, PPARG, PPARGC1A, PPCDC, PPCS, PPIL4, PPM1F, PPP1R12A, PPP1R12C, PPP1R1C, PPP2CA, PPP2R1B, PPP6R3, PRCP, PRDM10, PRDM14, PRDM16, PRDX6, PREPL, PREX1, PRKAA2, PRKCSH, PRKCZ, PRMT6, PRPF18, PRPF31, PRPF38B, PRPF40A, PRPSAP2, PRRC1, PRTFDC1, PSMA1, PSMB3, PSMB5, PSMB7, PSMC5, PSMD14, PSMD6, PSMD7, PSME2, PSMG3, PTCD2, PTGIS, PTH2, PTH2R, PTPN20, PTPN22, PTPRK, PTPRQ, PTPRT, PTRH2, PUS7L, QTMAN, QTRT1, R3HCC1L, R3HDM1, RAB11A, RAB14, RAB27A, RAB3IP, RAB4B, RAB9A, RABEP1, RABGGTB, RALBP1, RALGPS2, RANBP1, RAP1GAP, RASEF, RASGRP2, RASGRP4, RASSF4, RAVER1, RBL1, RBM15, RBM17, RBM28, RBM34, RBPJL, RCAN2, RCC1, RENBP, RER1, REV1, RFK, RGMB, RGS19, RGS4, RGS6, RHBG, RIPK2, RIPPLY1, RNASEH2B, RNF141, RNF181, RNF2, RNF216, RNF217, RNF24, RNLS, RNPC3, ROBO3, ROPN1L, ROR2, RPL37, RPL6, RPLP2, RPN2, RPS14, RPS17, RPS19, RPS3A, RPS4X, RPS5, RPS6KA1, RRP12, RTN4IP1, RUVBL2, RXYLT1, RYK, SACS, SAMD11, SARDH, SARS2, SBF1, SBF2, SCAPER, SCFD2, SCN3B, SCO2, SCRIB, SDC3, SDC4, SDCCAG8, SDHA, SDHAF2, SEC14L1, SEC22A, SEC62, SEC63, SEH1L, SEMA3D, SEMA6A, SERINC5, SESN1, SESTD1, SETD3, SETX, SFSWAP, SFT2D1, SFT2D3, SFXN1, SFXN2, SGSM3, SH3BGR, SH3RF1, SHC1, SHC2, SHCBP1, SHMT2, SHOC2, SHROOM1, SIAE, SIN3B, SIPA1L1, SIRT2, SLA2, SLC10A2, SLC10A4, SLC12A4, SLC12A9, SLC14A2, SLC15A2, SLC17A5, SLC18A2, SLC1A1, SLC1A6, SLC22A2, SLC24A1, SLC24A3, SLC25A17, SLC25A21, SLC25A22, SLC25A26, SLC25A48, SLC25A6, SLC26A2, SLC26A4, SLC29A4, SLC30A10, SLC30A8, SLC30A9, SLC35B3, SLC35E3, SLC35E4, SLC37A1, SLC38A11, SLC39A10, SLC39A7, SLC39A9, SLC3A1, SLC4A11, SLC50A1, SLC6A14, SLC6A2, SLC7A1, SLC9A5, SLC9A8, SLCO1C1, SLCO2A1, SLCO3A1, SLCO4A1, SLIT2, SLTM, SMAD1, SMAD5, SMAP2, SMG1, SMG5, SMYD3, SNAPC4, SNAPC5, SND1, SNRNP25, SNTB1, SNX14, SNX30, SNX4, SOD2, SORBS3, SOX17, SOX18, SOX6, SPAG7, SPARCL1, SPATA13, SPATA2, SPATA6, SPATA6L, SPC24, SPCS3, SPEN, SPG7, SPINT2, SPIRE2, SPNS2, SPOCK3, SPPL3, SPRY2, SPSB1, SPTB, SPTBN2, SPTLC3, SREBF1, SREK1, SREK1IP1, SRP9, SRPRB, SSR2, ST3GAL1, ST6GALNAC4, ST8SIA6, STAB2, STAM, STARD3NL, STAT3, STAU1, STAU2, STK35, STK40, STOML1, STOML2, STON2, STRIP1, STS, STT3B, STX12, STX8, STXBP2, STXBP3, STYK1, SUCLG1, SUCLG2, SUMF2, SUMO1, SUPT3H, SUPT4H1, SYK, SYNCRIP, SYNDIG1L, SYT10, SYTL3, SYVN1, SZRD1, TADA2A, TAF3, TAF6, TAGLN2, TANK, TAP1, TARBP2, TAS1R1, TBC1D1, TBC1D19, TBC1D22A, TBC1D22B, TBC1D2B, TBC1D5, TBCB, TBCC, TBPL2, TBX15, TBX21, TCF12, TCF4, TCHP, TCP1, TCP11L2, TCTA, TDRKH, TECTA, TEKT3, TENM3, TENT5C, TERF1, TES, TEX2, TEX261, TFB1M, TGIF1, THEMIS, THOC7, THUMPD3, TIA1, TICRR, TIMELESS, TIMM13, TIMM44, TIMM50, TLCD2, TLR7, TM2D1, TM9SF1, TMBIM4, TMCC3, TMED8, TMEM134, TMEM18, TMEM201, TMEM229B, TMEM258, TMEM33, TMEM41B, TMEM44, TMEM53, TMEM67, TMEM68, TMEM69, TMEM86A, TMEM86B, TMEM9B, TNFAIP1, TNFAIP6, TNFRSF21, TNFSF11, TNFSF18, TNMD, TNNT1, TNPO3, TOMM7, TP53, TP63, TPCN1, TPCN2, TPGS2, TPK1, TPM1, TPM2, TPM3, TPRG1, TPST1, TRAF7, TRAP1, TRAPPC11, TRIB1, TRIB2, TRIM24, TRIM66, TRIP12, TRIP4, TRMT1L, TRMT2A, TRMT5, TRMT6, TRPM3, TRPT1, TRUB1, TSC2, TSEN2, TSHZ1, TSLIG1, TSPO, TSR1, TTC33, TTC36, TTC5, TTLL10, TTLL11, TTLL12, TTLL2, TTLL4, TUBD1, TUBG1, TWIST2, TXLNA, TXN, TXN2, TYW1, UAP1L1, UBA5, UBE2E3, UBE2Z, UBR2, UBR5, UGCG, UGGT1, UHMK1, UHRF1, UMPS, UNC13C, UNC5B, UNK, UPP2, UPRT, URM1, UROD, USP1, USP10, USP11, USP19, USP22, USP25, USP42, USP47, USP6NL, UST, UTP25, UTS2B, UVRAG, VANGL2, VARS1, VASH2, VAT1, VDAC2, VEGFC, VGF, VIPAS39, VMP1, VPS25, VPS39, VPS4A, VPS4B, VPS53, VRK2, VRTN, VTA1, VWA8, VWC2L, WBP4, WDFY2, WDR27, WDR35, WDR4, WDR41, WNT11, WNT3A, WRN, WSB1, WWP2, XAB2, XBP1, XKR9, XPNPEP1, XPNPEP2, XPO4, YAP1, YIF1B, YJU2, ZBTB10, ZBTB46, ZBTB7A, ZC3H7B, ZCCHC7, ZDHHC13, ZDHHC24, ZFAND2A, ZFAND3, ZFYVE16, ZFYVE19, ZIC1, ZMYND11, ZMYND8, ZNF280D, ZNF385A, ZNF385B, ZNF395, ZNF423, ZNF438, ZNF503, ZNF512, ZNF703, ZNF804B, ZRANB2, ZRANB3, ZSWIM7, ZSWIM8
Column: 41597_2025_5895_MOESM3_ESM.xlsx-E-ID

Genes (22): ANKRD54, ASPM, BCAT1, DYNC1I1, EMC9, EPCAM, MAGOHB, MMP24, MRPS27, MYEF2, NCAPG2, NONO, POLA1, PSMC3IP, RNF41, SLC32A1, SLC5A1, SMG7, STMN4, UFSP2, USP37, YWHAH
Column: 41597_2025_5895_MOESM3_ESM.xlsx-G-ID

Genes (297): AAMDC, AARS2, ABHD8, ACAD11, ACTN2, ACVR1B, ADGRA2, ADGRB3, ADGRG6, ADGRV1, ADORA1, ANAPC10, ANAPC15, ANGPTL1, ANK1, AP1S1, ARID5A, ASB14, ASB16, ASPDH, ASPH, ATG12, ATG4C, ATR, ATRX, AUTS2, B3GAT3, BACE2, BAIAP2L2, BAZ2A, BCL2, BIN1, BMP15, BORA, BTD, CACNA1F, CACNG1, CALD1, CASK, CAT, CCDC25, CCK, CCZ1, CD276, CDH10, CDH18, CDKL1, CDNF, CEP20, CEP72, CFL2, CHID1, CHMP3, CHMP4B, CHST13, CLCN5, CLUH, CMC1, CNGB3, COA3, COX17, COX8A, CPNE5, CPSF3, CPSF4, CREG2, CSGALNACT2, CST3, CTBP2, CYTH3, DEPDC5, DIP2A, DIP2C, DIPK1A, DNM3, DOCK7, DRGX, DSEL, DUSP19, DYNC2LI1, EBF3, EDIL3, EEF1G, EFNA2, EGLN1, ENPP6, ENPP7, EPB41L4A, EPS8L3, ERO1A, ESCO2, ETHE1, F10, F11R, FABP2, FAT1, FER, FIGNL1, FN1, FNTA, FOXB2, FOXD3, FSIP1, FTSJ1, GATD1, GDF9, GINM1, GLTPD2, GPC5, GPR137C, GPR183, GRIN3B, GRWD1, GSTM3, GUCY1B1, GYS1, HCCS, HCN2, HDAC6, HEG1, HGH1, HIVEP2, HPRT1, HSPA9, IGBP1, IGSF5, IL2RB, ISM2, JADE3, JAG2, JDP2, KCNAB1, KCNG4, KCNH6, KCNJ2, KCNK3, KCTD8, KIAA0586, KIF21A, KLHL24, KPNA5, KRR1, LATS2, LIAS, LIMA1, LIN9, LUC7L, LYSMD3, MACF1, MAF, MAN1B1, MAP2K7, MAP4K5, MCM10, MEIS1, MFSD11, MICALL1, MIMS1, MITD1, MLH3, MLLT1, MORN2, MRPS21, MRPS26, MTPN, MYO1C, NDUFA10, NEK1, NEK6, NELFE, NFU1, NGF, NMRK1, NOM1, NRBF2, NYX, OAT, OBSCN, OCRL, ODR4, OPTC, OSBPL11, OTOF, P3H2, PABIR2, PAF1, PAFAH1B2, PAK4, PARPBP, PCYOX1, PDS5A, PFKFB4, PGAM2, PGLS, PICALM, PKIB, PKN1, PLA2G6, PLPP3, PLPP4, POLR1F, POLR2F, PPP1R27, PRKAG2, PROC, PSIP1, PTDSS1, PUDP, PURA, PXN, RAB35, RASD1, RCOR1, REEP3, RETREG2, RFTN2, RHBDF1, RNASEH2A, RND1, RNFT2, RPL23A, RPP38, SAMM50, SAXO2, SBDS, SERINC2, SH3GLB1, SLC16A1, SLC25A40, SLC5A2, SLC67A2, SLC7A9, SLC9A2, SLX9, SMPD1, SMPD2, SNX13, SRD5A1, SRGAP1, SRGAP2B, ST6GAL2, STUB1, SVOPL, SYNJ1, TBPL1, TCIRG1, TDG, TEKT1, TELO2, TENT4A, TEX15, TGDS, TIMCC, TIMM10, TIMM8B, TLR2, TMC1, TMCO4, TMEM150A, TMEM39A, TMUB2, TNFAIP3, TNFRSF18, TNFSF12, TNKS, TNS1, TRH, TRIO, TSFM, TSPAN7, TTC13, TTPAL, UBFD1, UBL7, UBN2, UEVLD, UGDH, UQCC1, UROC1, USF2, UTP11, VAT1L, VCP, WBP11, WNT16, WNT5A, XPR1, ZBTB33, ZBTB44, ZDHHC3, ZHX2, ZMYND10, ZNF148, ZNF362, ZNF593, ZNF653, ZZEF1
Column: 41597_2025_5895_MOESM3_ESM.xlsx-H-ID

Paper: PMC12504427 (part 1 of 2)
